Source: Rummagene, which extracts columns of genes from supplementary tables. Genes are given as human symbols even where the study used another organism, and not in the table's order.

Genes (32): ATR CAD CDON CEP290 CEP41 CHD7 CPAP CREBBP CRPPA DISC1 DMXL2 FREM1 GLI1 GLI2 GNAS HHAT LHX4 MARCKS NPHP1 OTUD4 PRKAR2A PRKAR2B PSEN1 PTCH1 PTCH2 ROBO2 SMO SPG11 STIL STK36 WDR11 ZNF423
Column: JCMM-24-11703.nxml--Panel
Caption: Well‐documented pathogenic variants of PSIS (HESX1, LHX4, PROP1, PROKR2, OTX2, CDON, SOX**3**)  Frequency and pathogenicity classification of pathogenic variants and likely pathogenic variantsCADDPTCH2p.L104P (c.T311C)HHATMAPK3EGR4p.P389T (c.C1165A)SPG11GLI2p.S263N (c.G788A)CDONp.Q1156E (c.C3466G)

Genes (7): CDON EGR4 GLI2 HHAT MAPK3 PTCH2 SPG11
Column: JCMM-24-11703.nxml--Gene

Paper: PMC7579688
